Gene lists read by software from the paper's tables and supplementary files (Rummagene). Names were converted to human gene symbols, whatever the organism studied; row order is not kept.

Genes (17): ALAS2 SHMT1 GSTA3 AOX1 MGST1 GATM HPGDS ADH6 FMO3 GCLC UGT1A1 AGXT2 CYP1A2 GSTT1 SARDH DMGDH PSAT1
Column: main.nxml--Gene_name
Caption: Co. Ltd., (Shanghai, China) and the primer sequences of differential genes were shown in **Table 1**  Special primers of genesCYP1A2FMO3ADH6AOX1UGT1A1GSTT1MGST1HPGDSGSTA3DMGDHDMGDHL1GATMAGXT2SHMT1PSAT1ALAS2GCLCβ-action

Paper: PMC9289867
